Source: Rummagene, which extracts columns of genes from supplementary tables. Genes are given as human symbols even where the study used another organism, and not in the table's order.

Genes (37): DNAJB14 DNAJB2 DNAJB9 DNAJC10 DNAJC18 DNAJC3 ECPAS EDEM1 EDEM2 EDEM3 EEF2 EIF2AK3 EIF2AK4 EIF2B5 EIF2S1 EIF4G1 EP300 ERLEC1 ERLIN1 ERLIN2 ERMP1 ERN1 ERN2 ERO1A ERP27 ERP29 ERP44 EXTL1 EXTL2 EXTL3 FAF2 FBXO17 FBXO2 FBXO27 FBXO44 FBXO6 FCGR2B
Column: tcr-13-09-4574-supplementary.pdf-0-Unnamed_0

Genes (36): FGF21 FICD FKBP14 FLOT1 FOXRED2 GET4 GFPT1 GORASP2 GOSR2 GRINA GSK3A GSK3B HDGF HERPUD1 HERPUD2 HM13 HSP90B1 HSPA1A HSPA5 HYOU1 IGFBP1 ITPR1 JKAMP JUN KDELR3 KLHDC3 LMNA LPCAT3 LRRK2 MAGEA3 MAN1A1 MAN1B1 MANF MAP3K5 MBTPS1 MBTPS2
Column: tcr-13-09-4574-supplementary.pdf-0-Unnamed_1

Genes (37): MYDGF NCCRP1 NCK1 NCK2 NFE2L2 NHLRC1 NPLOC4 NR1H2 NR1H3 NRBF2 NUPR1 OPA1 OS9 P4HB PARK7 PARP16 PDIA2 PDIA3 PDIA4 PDIA5 PDIA6 PDX1 PIGBOS1 PIK3R1 PIK3R2 PLA2G4B PMAIP1 PML POMT2 PPP1R15A PPP1R15B PPP2CB PPP2R5B PREB PRKN PSMC6 PTPN1
Column: tcr-13-09-4574-supplementary.pdf-0-Unnamed_2

Genes (37): PTPN2 RACK1 RASGRF1 RASGRF2 RCN3 RHBDD1 RHBDD2 RNF103 RNF121 RNF139 RNF175 RNF183 RNF185 RNF186 RNF5 RNFT1 SCAMP5 SDF2L1 SEC16A SEC31A SEC61B SEL1L SEL1L2 SELENOK SELENOS SERINC3 SERP1 SERP2 SESN2 SGTA SGTB SHC1 SIRT1 SRPRA SRPRB SRPX SSR1
Column: tcr-13-09-4574-supplementary.pdf-0-Unnamed_3

Genes (37): STT3B STUB1 SULT1A3 SULT1A4 SVIP SYVN1 TARDBP TATDN2 TBL2 THBS1 THBS4 TLN1 TMBIM6 TMCO1 TMED2 TMEM117 TMEM129 TMEM259 TMEM33 TMEM67 TMTC3 TMTC4 TMUB1 TMUB2 TMX1 TNFRSF10B TOR1A TP53 TPP1 TRAF2 TRIB3 TRIM13 TRIM25 TSPYL2 TTC23L TXNDC12 UBA5
Column: tcr-13-09-4574-supplementary.pdf-0-Unnamed_4

Genes (32): UBAC2 UBE2G2 UBE2J1 UBE2J2 UBE2K UBE4A UBE4B UBQLN1 UBQLN2 UBXN1 UBXN4 UBXN6 UBXN8 UFC1 UFD1 UFL1 UFM1 UGGT1 UGGT2 UMOD USP13 USP14 USP19 USP25 VAPB VCP WFS1 WIPI1 XBP1 YIF1A YOD1 ZBTB17
Column: tcr-13-09-4574-supplementary.pdf-0-Unnamed_5

Genes (35): AGR2 ANKZF1 ASNS BAK1 BRSK2 CXCL8 DDX11 DNAJC10 EIF2B5 EIF2S1 ERO1A EXTL2 EXTL3 HDGF MAGEA3 MAN1B1 PDIA6 PMAIP1 POMT2 PPP2R5B SGTB SHC1 SRPRB SSR1 TARDBP TMEM67 TMX1 TPP1 TRIM25 TXNDC12 UBE2J2 UGGT2 USP13 USP14 ZBTB17
Column: tcr-13-09-4574-supplementary.pdf-1-ID

Genes (33): ATG10 ATP2A3 CCDC47 CLGN CREB3L1 CXXC1 DCTN1 DDX3X EIF4G1 ERP29 FAF2 GOSR2 GSK3A GSK3B HM13 ID1 JKAMP KDELR3 MAN1A1 NCK1 NCK2 NPLOC4 PIK3R1 RNF183 RNFT1 STT3B TBL2 TMCO1 TMTC3 TRAF2 TRIB3 UBQLN2 YOD1
Column: tcr-13-09-4574-supplementary.pdf-1-Unnamed_0

Paper: PMC11483465
